Paper: PMC12649415
Gene lists read by software from the paper's tables and supplementary files (Rummagene). Names were converted to human gene symbols, whatever the organism studied; row order is not kept.

Column: animals-15-03265.nxml-Table_2-Gene
Genes (9): SLC25A4 LPL COL1A1 CAPN2 TET2 HSPB1 PPARA SCD GAPDH
